Source: Rummagene, which extracts columns of genes from supplementary tables. Genes are given as human symbols even where the study used another organism, and not in the table's order.

Genes (14): ACTA1, BIN1, CFL2, CNTN1, DNM2, MTM1, MTMR14, MYH7, RYR1, SELENON, TNNT1, TPM2, TPM3, TTN
Column: pone.0067527.s006.docx-0-Gene
Caption: of the known genes implicated in congenital myopathies is specified in Tables S3 and **S4**  Coverage of the congenital myopathy genes for families 3-6. (DOCX)  Click here for additional data file

Paper: PMC3691193
